Paper: PMC9092689
Source: Rummagene, which extracts columns of genes from supplementary tables. Genes are given as human symbols even where the study used another organism, and not in the table's order.

Column: 12967_2022_Article_3404.nxml--Gene_symbol
Caption: expressed circRNA (DECs) among the three groups (T, ASC, and M) were determined using DESeq**2**  Basic information of candidate circRNAsARHGAP5KIAA1958UBA2RNF19BASH1LLMTK2SLAIN1GMIPGMDS-AS1
Genes (8): ARHGAP5, GMIP, ASH1L, UBA2, KIAA1958, LMTK2, SLAIN1, RNF19B
